Gene lists read by software from the paper's tables and supplementary files (Rummagene). Names were converted to human gene symbols, whatever the organism studied; row order is not kept.

Genes (5): CD6, CD4, CYRIB, CD1A, CD2
Column: pone.0198792.s001.xlsx-Large_diff-RAD_current; pone.0198792.s001.xlsx-FN-RAD_current
Caption: Original data file of the 200 subjects.(XLSX)  Click here for additional data file

Paper: PMC6005491
